Paper: PMC12367038
Gene lists read by software from the paper's tables and supplementary files (Rummagene). Names were converted to human gene symbols, whatever the organism studied; row order is not kept.

Column: medi-104-e41844.nxml-Table_2-Gene
Genes (5): TBC1D24 CACNA1A PNKD DOCK7 PRIMA1
